Gene lists read by software from the paper's tables and supplementary files (Rummagene). Names were converted to human gene symbols, whatever the organism studied; row order is not kept.

Genes (1752): MED1, RECQL, MYL6, PRPF31, FAM114A1, TRIOBP, RPS24, BRD9, DDX27, CTNNA2, LSM12, CHERP, C1orf198, CD59, COL3A1, PAIP1, GBF1, MYBBP1A, CNN2, MARK3, FLG2, RIOK1, DYNC1LI2, COPB1, AP3B1, RPL29, MYL6B, RPL4, RPL8, PPHLN1, FSCN1, AP3D1, H1-4, SMC4, AVEN, ALCAM, KNOP1, PRP4K, LASP1, EIF4A3, NQO1, HSP90AB1, ACTB, SNRPD1, CHAMP1, DDX19A, DDX6, SLTM, KARS1, WTAP, MTA1, HBS1L, RPS29, VASP, RPS27L, ILK, CLTB, KIRREL1, PPP3CB, PPIL4, S100A7, AP2M1, SNX18, DBN1, KRT5, POM121C, CALD1, LARP4, GPC1, ANXA1, NUP54, FARSB, SERBP1, RIOX1, EIF2B4, PRDX6, MED8, MECP2, SNRPE, NAT10, JCAD, ZBTB45, RPS27A, CAD, HNRNPD, ASCC2, RPS3, RAB18, CDK6, LAS1L, CAPN1, FMN2, ABCE1, CD44, SMARCA4, SEC24C, SNU13, EIF3I, ZNF318, TEX10, EDC4, SPTAN1, UBE2N, LGALS1, ANXA2, RNPS1, MAPK1, RPS17, RSL24D1, SNW1, PDLIM4, DNAJB1, RBBP7, TOX4, PLEKHA5, RAB11A, HNRNPUL2, CDH2, DDX5, VCP, PWP2, ATP5F1C, RPS4X, GAR1, CLIP3, RPL5, TUFM, NBR1, GTPBP1, SON, EMD, PTPRK, ELOA, KRT78, AP2B1, MYOF, FYTTD1, NOP53, LUZP1, DDX47, TUBB, NOP16, PGLS, PNN, ADAMTS1, UFL1, SFPQ, RARS1, UTP6, TNS2, ESYT2, FBN1, ANXA6, RFC4, DDX1, TERF2, SERPINE1, KRT9, XRCC6, EEFSEC, PNO1, SRSF5, PCBP1, ARPC3, PUM3, SMARCD1, NIP7, TOE1, BLTP3B, MAGED2, DGKA, ACIN1, EPB41L2, HNRNPU, SENP3, RGMB, BRCC3, NUP155, RANGAP1, TRRAP, PCBP3, NHP2, RPF1, SNX33, IPO5, DOCK7, VRK1, SERPING1, H2BC12L, AKR1C3, PAWR, TOR4A, TRIM28, FGF2, YWHAZ, SF3B4, ARPC2, UTP20, PXDN, H3-7, CHMP4B, TCAF1, ELAVL1, KIF2A, LRIF1, RIF1, KIF5B, RPS14, DES, USP5, PES1, NAP1L4, RPL35A, TXLNA, RAE1, SNRNP200, NME2, SF3B5, UBE2L5, SMC1A, MDN1, MBNL1, RPS11, CPNE3, ACTL6A, CCT4, NUP160, AARS1, HDAC1, RFTN1, TCERG1, EXOC7, PA2G4, DCTN1, THOC6, MED17, POLR2B, EIF3D, NIFK, NID2, CKAP5, ERCC5, NOP10, CD109, KTN1, WARS1, DNM2, STAU2, ABCD3, LIG3, PDS5B, COBLL1, CSDE1, MYL9, TLN2, NOC2L, PARD3B, EXOSC6, CDH6, AHSG, RUVBL1, ADGRE5, SERPINC1, NUP58, TMEM43, HDGFL2, IMP4, NTM, TNS1, RPL13, RPN1, PGRMC2, SPP2, DNTTIP2, UBR4, COPB2, EIF4H, PDCD1LG2, PPP2R2A, CTSK, RPS6KA3, CCT6A, UTP4, VARS1, IMMT, PPP1R12C, RPL10A, PTK7, AIMP1, RPS4Y1, SRPRA, CSNK2A2, TIMP3, ITIH3, DIMT1, EEF1A1, LACTB, NIPBL, HSPA8, LARP1, CMAS, BZW1, CALM1, SPAG9, SYNCRIP, STK24, CSN3, SRSF11, ATP5MF, EHD4, HSPA5, EZR, SYNE3, PSME1, MYL12B, HSPH1, TUBB6, COL6A2, RMP64, NIBAN1, ZNF148, JUND, MYH14, DDRGK1, KRT2, TMPO, EEF1G, WDR75, CD55, ZMYND8, PLCB4, MICAL2, PPFIA1, SRSF7, TBL3, KPRP, G3BP2, RIGI, CTTN, TFRC, SNRNP40, DHX15, RRS1, SRRM2, KCTD12, NGDN, NKRF, ESS2, H2BK1, SFRP1, SREK1, TRA2A, DHX37, NVL, SRP54, CLIP2, TARS1, ATXN2L, ASPH, FZD7, DPM1, STAU1, LMO7, EIF2S1, ITGA3, ITGB1, PPP1R10, PRRC2C, RPS3A, MCCC2, ITGAV, PI4KA, HARS1, PFKP, TAGLN, SPTBN1, SEC23IP, PHGDH, DMBT1, MCM3AP, PFN2, KRT6B, BRIX1, CSE1L, CCN2, EIF3A, RPL7L1, AP2A1, EIF2AK2, SAP130, PDIA3, GPS1, IKBIP, ARCN1, ZMYND11, CENPB, LMNA, A2M, SLC25A11, MTDH, ZFR, PDLIM7, SNX9, FLNA, PLS3, METAP2, S100A8, EXOSC2, RPS6, NUP153, DNAJB6, NHSL3, ZC3HAV1, PLIN3, AHNAK, TOMM34, WDR36, ABI1, FLNC, TAF6, RAI14, PRKRA, LSM14B, VPS51, H3C1, DST, AHR, NUP214, RNH1, GREM1, H1-2, ERI1, NAP1L1, SCFD1, EML3, SUN2, ATRX, SLC25A1, SAFB, PSMD7, CD81, ATP6V1C1, NFIX, RAC1, SH3PXD2B, THOC7, STRAP, SPATS2L, HINT1, SRBD1, MAK16, DAXX, DPYSL3, AIMP2, PRNP, DNAJA1, AFG2B, RPL21, MKI67, TAGLN2, H2AC21, LGALS7, RPL12, GULP1, MPHOSPH8, ZC3H15, ATAD2, FAU, WDR3, SNX1, PPP2R1A, EIF3CL, CENPF, KIF2C, AHSA1, UBE2K, JAK1, SORBS3, GPNMB, SRGAP1, DHX29, SQSTM1, ACTN4, HADHA, CEBPB, RASA3, ADGRL2, PPIP5K2, SND1, KPNA2, SIPA1L1, TRIM32, MED15, HMGB2, LRRC59, LTBP2, RAN, PPP2R5C, IMPDH2, TMEM201, MAP1B, FARP2, FBN2, HNRNPUL1, POGZ, SRPRB, GORASP2, RAD23B, PABPC1, PRPF4, CEP170, RPL37, EIF3M, HNRNPH2, RNF213, STXBP3, EFTUD2, ARL6IP6, DAB2, SMARCA2, UIMC1, PTBP1, ALDOA, PCID2, ITGA5, SWAP70, SEPTIN10, HNRNPA2B1, ATP5F1B, ANXA5, STK4, WDR74, SRSF6, CKAP2, UTP18, SEC62, RPS9, RPS15, GNL3, CSN1S1, MYO18A, SRP14, HDLBP, PLG, DIDO1, GTF2I, UGP2, LARP7, CAND1, SEC61B, CDC23, IFI16, CDC40, EBNA1BP2, NUP37, DYNC1I2, NOL10, RSL1D1, ASPM, PDIA5, TWF2, PSMD3, MOXD1, VAT1, RTRAF, C1D, PSMC1, ARPC1B, ITGA1, CD248, FKBP15, AP3M1, BMS1, H1-10, MTA2, CBX3, SEC31A, SEC16A, CAV1, ENG, EMILIN1, DCTN2, COL1A2, MLF2, U2SURP, RAB3D, CYFIP1, NOM1, PRPF6, SLC39A7, ANKRD17, POLR2E, KRT10, VPS28, COL6A3, HPCAL1, FXR1, HSPA14, CENPQ, CDC42, GNAI2, DENND3, AKT1, OSBP, ABCF1, CAPZA2, CSNK2A1, UTP11, XPO1, STAG2, AP3M2, PPFIBP1, HLA-A, RPS19, DDOST, RFC2, VPS35, TRIP12, URB1, SHROOM3, TPM1, UPF1, RASA1, TUBB3, EIF3B, RAB34, DDX54, TRIM56, RPLP0, SCAF4, POLR2C, EIF4G2, RASAL2, RFC5, SAFB2, TOP1, HADHB, FLII, RPL18A, ARHGAP1, MTMR1, PSMD12, DIAPH1, TUBA1A, RTCB, SMARCB1, DR1, HSPA9, CRABP2, ANPEP, RDX, NUP35, FMNL3, DKC1, UBE2V1, PFN1, TTC13, GTF2H4, MYO1E, MAGOHB, SURF6, TXN, HUWE1, FAT1, EIF3K, FARSA, PIP5K1A, UBTF, AP2A2, WDR1, RPL27, FABP5, SMU1, SCARF2, EXOSC10, SPART, MDH1, BLVRA, NAA15, ABCF2, EEF1D, WDR12, PHLDA1, SEPTIN2, RPL38, PRKDC, NEK7, TRMT10C, GTF2H3, ERH, ATG3, SVIL, PBRM1, CARD19, DNAJC13, CAMSAP2, COPG1, MPZL1, PGD, EEF1B2, NAA10, CDK11B, ANAPC1, CSPG4, WDR43, S100A6, SERPINB2, QSOX1, RPS16, NUP107, EXOC8, TLN1, ABI3BP, PHIP, HDAC2, RHOC, QARS1, IGFBP4, TUBB4B, EIF3L, NUFIP2, CRYBG1, EEF2, YWHAG, PXK, BUD31, DHX30, OXTR, SYNE1, CSNK2B, AHCTF1, CCAR2, FAT4, TPI1, GLUD1, YBX1, DDX49, UTP14A, CMPK1, NPM3, USP16, RPL19, SAMM50, S100A9, TPR, EIF3E, GCLM, TGM2, PTPN14, DDX23, ATP5F1A, CUTA, LRRC8A, PPP1R18, NPM1, GNL2, COL12A1, FTSJ3, GEMIN4, POLR1F, ATP2A1, HNRNPK, ELOC, TPM3, MEAF6, RPS7, AKAP9, GFPT1, PARP1, SEC22B, WDR18, GART, CAST, THRAP3, PPIB, DECR1, CKAP4, TUBA1B, MYH9, THOC1, EGFR, ACTN1, MEGF6, LMAN2, THOC2, TERT, PPAN, MYO1B, MTPN, GOLGB1, CYC1, IDH2, FLNB, INPPL1, PSMC2, FAP, CCDC71L, F3, HP1BP3, CAVIN3, STARD13, MED29, PCDHGA10, PNPLA6, PRDX1, VTN, GLRX, MCTS1, HERC4, FN1, CBR1, TCF25, PRPF8, FUBP1, PC, PCNT, CLIC4, RPL23, KHDRBS3, ACBD5, ITGA4, ERCC6, TCOF1, RPL39, EIF2S3, FLRT2, JAG1, EP400, ZC3H4, RPL7, RACGAP1, SERPINB6, SSRP1, LTBP1, H1-3, EIF1, ANAPC7, LRP1, NOL8, DDX20, CDC42BPA, IK, COL6A1, SH3BP4, APPL2, GAPDH, NUCLEOLIN, GRAMD1A, PRKAA1, SNRPA, PCDHGC3, HLA-C, ITPR3, DDX46, MARCKS, APRT, HSPA1A, RBM22, ARMC8, SDAD1, BAZ1A, MATR3, LDHA, COPE, XRCC5, ARHGEF40, SMC3, MYH10, LUC7L2, INF2, ARHGDIA, BAG2, SMARCD2, NONO, RAD21, DOCK11, RPF2, CSRP1, SLC25A3, ARL8B, NRP1, HK1, MRC2, TOP2A, EIF3F, RBMS1, TTC17, STAT1, TJP1, YWHAE, RPL3, GTF3C2, PPP1CA, PSMC4, NSMCE2, RPL36, KIF1C, PLXNB2, U2AF2, ANKFY1, SNX2, CLTC, IMP3, NFKB2, CPSF6, LRRFIP1, RANBP2, MRPS15, DYNLL1, GOLGA3, MORC2, MVP, RECK, EXOC3, NEXN, SPEN, RPS12, DYNC1H1, EMG1, OSBPL3, GSPT1, CFL1, UTP15, PSIP1, POLR2A, SNRNP27, AP3S1, SNRPA1, NEMF, EPRS1, H2AZ1, INCENP, SCIN, PLCD3, PPIE, ACO1, ASCC1, PSMD4, CDK5RAP2, HMGN2, TRA2B, ACTR3, TMEM209, GANAB, LMNB1, ZC3H11A, DLG5, CORO1B, CAP1, GRN, NUP188, DRG1, TMEM119, GJA1, KANK2, STOM, DNASE1L1, EIF5B, NUMA1, CALCOCO1, AKAP13, NPTN, TINF2, NUP93, PPP6C, ADSS2, BCAS2, PDLIM5, ACBD3, ANLN, FHL2, MYO5A, BUB3, EXOC4, TASOR2, AHNAK2, KRI1, MYADM, RBM8A, FKBP10, UGGT1, PTPRS, CCT8, LEMD2, P4HB, DAPK3, CHMP1A, RRBP1, TSLIG3A, POLR1G, KIDINS220, TUBB2A, SNRPF, SRGAP2, THOC5, SAR1A, RAB1B, PCCA, GTF3C1, HMGB1, FERMT2, MARS1, STT3B, ROCK2, RPSA, RPS13, RPS15A, CAPN2, MMP14, NOP58, COL5A1, EXOC2, XPC, ARPC5L, FILIP1L, RIOX2, FNDC3B, ARL6IP4, MGLL, SRP68, ACTBL2, LRRC47, GTPBP4, PRMT5, SERPINE2, PTPN11, TAOK3, RRP8, H1-5, PGAM5, PKM, NOLC1, COLEC12, ARID1B, GLG1, USO1, ADAR, HIRA, SCAF1, RHOA, INTS1, FBLN2, SMARCA5, KRT17, ST13, MIDEAS, ZC3H13, TCP1, ENO1, CALML5, ERLIN1, GCN1, RUVBL2, FIP1L1, MYO1D, PABPC4, NDRG1, ROBO1, BOD1L1, CPSF2, SNRNP70, GSTO1, OTUB1, TWF1, POTEJ, NARS1, VCL, TUBA1C, MYLK, ESF1, SBF2, FBLIM1, CYFIP2, SIPA1L3, TPX2, HSPG2, RPP30, SHMT2, CCDC124, RAB10, MYO6, XAB2, HSPB1, RPS5, PRPF38B, DPYSL2, AP2S1, ARHGEF2, DEK, TRIP6, WIZ, KIF23, NT5E, HNRNPC, IARS1, CWC22, EIF6, ZMYM4, H1-0, CDC73, APOC3, CLIC1, RPL35, MICU2, CHD4, TFB1M, CPNE1, UAP1, RPL30, SBF1, MAP7D3, GTF2E1, MPRIP, SEMA3C, MSN, UBE2I, CNN3, MTHFD1, VCAN, MTCL1, PXN, DOCK10, PML, PPP1CC, SRI, ATL3, UTRN, H4C1, CCT5, RSBN1L, CAVIN1, SMARCA1, RPL32, EXOC1, TMOD3, POP1, NPHP1, IQGAP3, SRPK2, NPLOC4, ACTR1A, EHD1, TPM2, ARID2, PDE4DIP, TAOK1, SYNM, IGFBP7, SMCHD1, YWHAH, PRKAR2A, TOP2B, PGAM1, FXR2, SERPINB3, THYN1, ROBO2, THY1, KLC1, UBE2O, DARS1, SMARCC1, PHLDB1, UBA1, RRAGC, POLR1D, RCL1, KPNA3, RFC1, GOLGA2, FLOT2, PRMT1, KRT6A, CALU, ANKRD13A, CANX, NFASC, SYNPO, RFC3, EEF1E1, ATP1A1, VASN, ANXA11, RPL23A, DNM1L, RPL36AL, CHMP2A, ZNF638, HNRNPL, WASHC4, RBM25, TGFBI, CETN2, PSMC3, HDGFL3, LPXN, SF3B6, HSP90AA1, STIP1, HTRA1, DDX21, NUP133, COPZ1, NOP56, WDR46, CORO1C, SYNC, DDX18, PROCR, NOP2, RBM39, SRSF2, ACTG1, RBM14, DCD, HBD, FAT2, EXOSC3, DKK1, PSMD2, SLC16A7, RAB32, DPY30, RING1, AQR, TUBA3C, RPL28, RPL24, TAF2, MAP4, AFAP1, RPS10, SNX6, SMARCE1, FRMD6, CAPRIN1, POLR1B, ZFC3H1, RRP1, GSPT2, HOOK3, CALR, ZC3H14, BCL7A, MACROH2A1, CLMP, VPS4A, LMAN1, CACYBP, RPL37A, NUP50, PUF60, EIF5A, ADD1, RRP12, SBDS, DHX9, HMGA1, NIBAN2, HCFC1, ROCK1, MGST3, MAGOH, PPP1R9B, DNMT1, EIF3G, IDH1, NOL9, EIF2B3, ABLIM3, LRRFIP2, OGT, CCDC80, DDX50, RPL7A, SNRPD2, SRRM1, NOL11, MAP1S, RPS25, HNRNPF, NOTCH2, NUP42, EIF2B5, SLC25A10, ACLY, AKAP12, PDIA6, CRNKL1, EIF2B2, MFAP1, PCDHB16, PHF3, NES, SSR1, SEPTIN7, SART1, ATAD3A, GLYR1, NKTR, RBM19, NOL7, PALM2AKAP2, EHD3, VIM, ADNP, BCLAF1, MICU1, H2AC6, MXRA8, CHMP3, UBAP2L, PHF6, PAK2, RBPMS, COPA, RPLP2, PHLDB2, CDC37, MAGT1, PGK1, SPATS2, CIZ1, RPL10, RPL36A, TNC, RPL13A, UGDH, AP1M1, CAMK2D, C11orf98, FARP1, DSG1, SRSF10, SYPL1, CSTA, KPNA6, GEMIN5, RBM28, TASOR, DDX56, NECTIN3, GATAD2A, DNAJA2, RPL26L1, CCT3, VDAC2, EDIL3, RPS20, RALY, KPNB1, TMEM214, NFIC, SH3GL1, LIMS1, PKP1, IGF2BP3, TGFB1I1, PSMC5, FAM120A, WASHC5, RBBP6, SPOUT1, CLEC3B, SUGP2, SMARCC2, HNRNPH1, CDCA8, PRDX5, PTPRG, DNAJC2, CDC42BPB, ENPP1, PALLD, PRPF40A, GRAMD2B, NOC4L, CHCHD3, FUS, OSBPL8, TP53BP1, SMC6, G3BP1, SUMO1, PRC1, NNMT, LOX, PPM1G, PIP4K2A, DSTN, CTNNA1, BANF1, RSF1, KRT1, DDX10, KHSRP, MAPRE1, CDC27, PTDSS1, SDCBP, ILF2, CDC5L, LARS1, GTF2H2, POLDIP3, RRP15, HSD17B10, ZYX, EXOSC9, TNXB, MAP2K2, DDX31, CTNNB1, SNRPD3, MTA3, SUPT16H, ASCC3, YLPM1, FBLN1, HS2ST1, PCCB, SH2D4A, THBS2, SF3B2, POLR1C, ITIH2, SP100, EIF4A1, RAB11FIP5, TAF1, ANXA7, NACA, MPHOSPH10, ELN, DAB2IP, MYO9B, EIF2B1, PARP4, PIP, CSNK1A1, NCOA5, ATXN2, SERPINH1, PDGFRB, MYH7B, DCAF13, ARHGEF1, TNS3, EPHA2, RAB14, POLR2L, USP14, COPS4, SF3B3, CYBRD1, TNS4, CLINT1, RPL31, SHCBP1, MACROH2A2, SF3B1, TMA16, RBM17, HNRNPA3, PABPN1, SNX3, SEC24D, DPP4, CAPNS1, VRK2, HNRNPA1, PELP1, POLR1E, KRT4, SRSF3, RBM42, ILF3, CAPZB, PRPS1, HBA2, YWHAQ, NOL6, SLIT2, SRP72, HNRNPM, ZNF326, TAOK2, EXOSC7, POLR2H, DDX24, FAM111A, MAP7D1, LRRC15, RCN2, ADGRA2, SIN3A, ENY2, SNTB2, SRSF1, NOP14, RPL14, GEMIN6, CNOT12, CNOT9, NUP85, OXSR1, LYAR, GDI2, ERCC3, RELN, ABCF3, PDCD6IP, HGS, CTNND1, FEN1, HRNR, CCN1, ZBTB11, SF3A2, MCCC1, MRPS12, ARPC5, NUP98, ACTA2, SEC63, POSTN, RPS23, NAPA, FASN, SRSF4, CEMIP, SAP18, EIF5, NOC3L, PLCB3, PPP1R12A, TNPO1, ARID1A, IQSEC2, ZNF800, LGALS3, PLRG1, NRM, RPL11, MAP1A, TRIO, PCM1, SPRR2E, SMC2, PEAK1, RPLP1, RPL27A, ECHDC1, KIF20A, GATAD2B, TENT4B, PEA15, SMAD3, BTF3, EIF2S2, NSD3, MED6, RCC1, DDX3X, TADA1, DSP, FRYL, PRPSAP1, PAXX, CRIM1, OLA1, CDH13, TAF9, VDAC1, MOGS, SRPK1, G6PD, HEATR1, RPS8, PPIA, AAAS, PFKL, SLC25A5, PDCD11, DENR, COL1A1, ARF4, PRRC2A, SEPTIN9, RPS27, THBS1, CHAF1A, MYO1C, DDB1, RBBP4, BAZ1B, ARPC4, EIF4G1, PCBP2, RAB7A, PBDC1, ITGA2, DDR2, ANKHD1, SUB1, UTP3, LOXL2, NCKAP1, SUMO2, RBM15, AATF, BOP1, MBD2, PCDHGB2, PRPF19, IPO7, SLAIN2, POLR1A, CAPZA1, RABL6, CNOT2, PAPSS2, RPL6, TRIM25, NRBP1, PSMC6, NF2, EHD2, PYM1, PAICS, RAB5C, ALB, ACACA, GSN, LPP, GBE1, ITCH, KRT14, PRKAR1A, PPIG, PSMD11, MACF1, NSUN2, LIMA1, RRP1B, UACA, PTGES3, FBL, UPF3B, GNB1, ATP2B4, ARFGAP3, DNAH14, H2AC11, SEC23A, PLEC, TJP2, IQGAP1, NUP62, TAF4, RPL15, ACTR2, UPF2, DPF3, NUMB, RPS2, RAB3B, RPL17, CDH11, HSP90B1, NSA2, GNB2, CDK2AP1, ARF3, CAMK2B, USP36, NUP205, PSMD8, SMN1, DDX52, POF1B, TRAM1, CACNA2D1, RAB35, PPP1CB, ZNF207, CNOT1, CUL4B, JUP, NUP43, CCAR1, S100A16, TPM4, LLGL1, HSD17B4, RPP38, S100A4, RPL22, CD46, CEBPZ, ADD3, ITGB5, CNP, SEPTIN11, DBNL, SUN1, LMNB2, ETF1, KRT16, SNRPB, S100A10, FKBP11, RFLNB, RPS26, SEC13, S100A11, SLC25A6, MID1, TNFRSF11B, CUL3, PRDX2, NUP88, AURKB, KIF22, U2AF1, DDX17, RPL34, YWHAB, TMEM131, CCT7, SPECC1L, STAG1, KRR1, ACTA1, CCT2, TRIM27, SCAF11, TKT, TBL2, SQOR, PSMD5, LUC7L3, MED4, AKR7A2, MAP2, ITPRID2, RPS18, RPL18, SRP9, RPL9, MAP4K4, AFF4
Column: mmc1.xlsx-Experiment_1_HGF_Vim_Ab_spc-PreyGene

Genes (1672): RBM42, WDR75, LSM12, RPS6KA3, AHSG, PLCB3, SNRNP27, YWHAG, PPP1CA, PRPF40A, AP3M2, GLYR1, RFTN1, THOC7, LDHA, HSPB1, SPRR2E, ZFR, PDS5B, OSBPL3, KIF23, CNOT12, MLLT1, SMARCC2, NSUN2, MED29, RSF1, NBR1, TNS1, VPS4A, NHSL3, TPM2, CSNK2A1, GATAD2B, ARPC4, RPS4X, HNRNPH1, FARSA, PITPNB, ITGA4, WDR18, MAGOH, CSDE1, SBF1, CCDC71L, COPS6, SNRNP70, NRBP1, G6PD, MYO9B, HNRNPU, ADD1, PNN, PIP, COPG1, FMN2, ANPEP, DDX47, ARPC5, SRPK1, TNS2, RIOX1, HSPA1A, CHMP1A, RPL11, EXOC8, SFPQ, TNS3, SH3BP4, MED1, FN1, FLNB, PPP2R1A, SHROOM3, UPF1, SNRPD2, OXSR1, TUBA1A, ADGRE5, RSL1D1, THOC2, THY1, MAP2, SRP68, SMCHD1, SPATS2, CCT5, FZD7, THOC5, HNRNPL, NES, H1-2, UBE2O, NPM3, RBM39, PGAM1, RECQL, ALB, MBNL1, RTCB, OSBPL8, RPS9, HNRNPUL2, BTF3, EML3, SYNM, EEF1D, RBBP6, PRPF19, UTP14A, ELAVL1, WTAP, ATL3, APPL2, UTP4, DAB2IP, GSN, ARFGAP3, MTA2, CUTA, MED6, ATP6V1A, EIF5B, AHNAK2, ITIH3, SAR1A, PML, FKBP11, UTP3, RRP1, ASPM, CNOT2, MOXD1, RBM17, MYLK, FXR2, PRPF38A, CACNA2D1, MGST3, BMS1, TAOK1, EIF3M, MYO6, POLR2C, INCENP, ILF2, PPP2R2A, GTPBP4, WDR36, BLTP3B, CLIP1, GOLGA3, GTF2H2, ERI1, EDIL3, NOP14, RPL13A, YWHAB, RPL26L1, G3BP2, PDIA3, AKAP8, RPL29, RFC1, LARP7, SMARCB1, SRGAP2, GATAD2A, PUF60, SEC24C, FAM111A, TPR, RBPMS, EZR, PICALM, LGALS1, SUB1, TRIOBP, STAT1, BUD31, EIF3A, NOP2, DBN1, SEPTIN11, ENG, NUP93, SPTAN1, NUP62, UBE2N, NAP1L4, SNRPA, IK, HSPA8, MYL12B, PDE4DIP, UTP18, RBM19, RAB13, XRCC6, PSMD2, TRIM28, G3BP1, SF3A2, WDR43, CBR1, RFLNB, HINT1, DDX21, ARF4, CAMSAP2, TTC13, ZC3H4, EHD4, MXRA8, KPNA3, EIF3E, RPS13, SERPINE1, SORBS3, EXOSC3, TRMT10C, TAGLN, TKT, SIPA1L3, ANAPC1, RPS10, CNN3, CENPB, PLEKHA5, EMD, POLR1G, SERPINE2, NSD3, BCL7A, IKBIP, GPC1, TBL3, SNRPD3, NUP42, CAMK2D, RPL32, CACYBP, DDB1, CLIC4, EIF2AK2, TUBA1B, DPM1, ERCC6, MYL6, SEC23A, DIAPH1, DNAJC13, VRK1, ARPC2, SNRPB, MCM5, NF2, IFI16, ARPC5L, ZNF800, TOP2B, PRNP, DHX9, PPP1CB, FLNC, RAB34, SF3B1, SEPTIN7, TCERG1, RDX, NAA10, HMGB2, KRT10, CLEC3B, HNRNPK, NCKAP1, SP100, DIMT1, MEGF6, PSMC1, POM121C, LMAN1, QARS1, TWF1, ATRX, LUZP1, RPS8, RECK, CCT4, ACACA, PSMC4, MEAF6, SLIT2, YWHAE, TEX10, SUN1, NIBAN2, UBAP2L, PTK7, ACAA2, H1-0, TRIM27, YLPM1, EPB41L2, NOC4L, H2BC12L, ILF3, GTF2E1, CCT6A, MDN1, FARP2, MAGED2, S100A10, CRNKL1, SERPINB6, PDLIM4, MYL6B, CIZ1, HP1BP3, COL1A1, DNM1L, RPP30, QSOX1, CTNNA1, CCAR2, TRIM32, TRRAP, APRT, MAP3K20, PPP1R12A, MIDEAS, IGF2BP3, ENY2, NUP160, ITGA2, RPL19, OGT, DDX10, CARD19, SEPTIN2, STIP1, DDX31, ZC3H15, RPL13, FBL, STXBP3, HADHB, TUBB6, PES1, CNBP, NVL, RPS20, SURF6, CCDC80, AKR7A2, RPL34, RAB3D, PHF3, COPZ2, UAP1, AIMP1, SERBP1, PALLD, DDX27, H2BK1, SRSF6, MAP1B, TRIM56, ANXA2, ITIH2, MAP4K4, RBMX, CHD4, PPA1, MDH1, MCCC2, ZC3HAV1, BOP1, RCL1, IMP4, HSPH1, SNX18, PSMD5, NUP50, PRMT1, ENO1, SFRP1, HADHA, NMT2, EIF3F, POP1, LRP1, EIF3CL, RPP38, PSMD4, COL3A1, PYM1, RAB1B, PAK2, ATP5F1C, PPP1R18, EIF2B4, WDR3, POLR1E, MPHOSPH8, SLC25A5, MLF2, FRMD6, H3C1, EIF2S2, NUMA1, CAPZA1, RBM22, MMP14, NKTR, VPS35, PDLIM1, CETN2, NUP107, TAF6, SMAD3, BANF1, FXR1, CAV1, HBS1L, GLG1, DGKA, SPATS2L, ACTA1, SMU1, ROBO2, CALR, FBN1, ARHGEF1, EEF1A1, RAD23B, RRP1B, GFPT1, EIF3B, HSD17B10, ASCC3, KHDRBS1, FLOT2, NUP155, VCAN, GREM1, ACTR3, DYNC1I2, TRIP12, PTDSS1, SNX6, NUP43, THOC6, SUPT16H, HNRNPA2B1, CCT3, IARS1, NOL7, SMARCA5, SEC22B, JUP, RAB3B, NOP58, ROCK2, PABPC4, SWAP70, FAM120A, LRRC59, SH2D4A, DKC1, CDC40, PGLS, CDC23, SMNDC1, NPM1, PPHLN1, ABCF2, INF2, TUBB, COPB1, MTMR1, NOP53, RUVBL2, RPL27, UTP20, RPL18A, MAP4, LMNB2, TASOR, SIPA1L1, FNDC3B, EIF4A3, SDCBP, SNTB2, ITGA3, SLC25A6, EIF6, RAB18, MYO1E, RPL15, MECP2, FLRT2, LRRFIP2, RBBP4, S100A4, MATR3, ACTG1, RPL17, C1orf198, ANLN, EIF2B5, KPNA2, CTSK, FAP, HDLBP, SAFB, PFKP, PFKL, COL5A1, EEF2, IDH2, HUWE1, CYFIP2, HLA-A, DDX52, TRA2B, PEAK1, AAAS, DDX19A, EIF5, RBM14, PPIE, RPS3A, CCT7, DYNLL1, RPL7L1, SBDS, BUB3, DDX20, URB1, PEA15, PROCR, CYFIP1, TINF2, SPEN, DPF3, LMO7, NUP214, EIF2S3, RPL5, POLR2H, LASP1, TXNDC5, PTPRG, BCAS2, SERPINB3, PELP1, LAS1L, MACROH2A2, SCIN, H2AC6, PCM1, UBE2V1, U2SURP, HNRNPUL1, TNPO1, NNMT, EIF2A, CYC1, NUCLEOLIN, BAZ1A, MTDH, BCLAF1, IGFBP7, RPS5, SUN2, TGM2, VCL, RFC2, DDR2, TJP1, HMGA1, EHD1, ACTB, HSPA9, LARP1, SLAIN2, MAGT1, UPF2, TPI1, AQR, PDIA5, PPP1R12C, SUMO1, NARS1, NFIX, UGDH, MARCKS, ATP6V1H, PKP1, RPL8, SRSF11, FGF2, NOP56, MAP7D3, GULP1, PPP1R9B, HERC4, CDK11B, AP3B1, EHD3, H2AC11, VASN, RIF1, H2AC21, RTRAF, NDRG1, ACTR2, RPL38, RGMB, AFF4, RPL7A, NID2, USP16, MBD2, KRT2, PSMD1, CNN2, AKR1C3, UACA, PARP4, TAOK2, ATAD3A, DCTN1, DDX24, ARHGAP18, AP2A1, CCN2, RRBP1, AFAP1, ATAD2, VAT1, ZC3H13, SEPTIN10, AP2S1, MACF1, EBNA1BP2, KTN1, MVP, PCBP2, TPX2, AP3M1, SPECC1L, RPS6, CARMIL1, ABCF3, THOC1, CDC42, RBM25, SCFD1, SMN1, RPL30, RPL23, DCTN2, RAB11A, FAT4, SEMA3C, RPL35A, RNPS1, CSTA, RPL39, U2AF2, EIF2S1, VRK2, LOX, CORO1C, NSA2, RSL24D1, LACTB, TENT4B, DNAJC21, PTPRK, TRIM25, UBE2L5, H1-4, SEC24D, UPF3B, PBDC1, KRT17, NOP16, MTA3, NOTCH2, USP5, RPN1, CDK2AP1, RPS26, STT3B, FRYL, PSME1, STK4, WASHC5, PNPLA6, DDRGK1, SPP2, ESF1, DYNC1H1, ADD3, CDC5L, MAP7D1, BOD1L1, FIP1L1, FARSB, BRIX1, JCAD, PDCD11, TOP2A, AARS1, NEMF, SNRPE, SF3B3, ZMYND11, AP2B1, SERPINI2, RPL4, NECTIN3, RPL9, RPL35, MTCL1, RPS27A, RRP8, ATP2B4, SRSF10, ANXA6, PSMC5, RABL6, PRP4K, NUP153, ATXN2L, DSP, EIF2D, COPS4, SSR1, PRDX6, AP1M1, CAPNS1, KRT5, SRSF5, RPS19, ADGRA2, DDOST, RHOC, POF1B, NPTN, PPP1R10, COPE, ATP1A1, MFAP1, GBE1, PLRG1, PRC1, LUC7L3, ROBO1, S100A8, PRRC2A, RPL14, RPL10, TPM1, LRRC15, A2M, CCT8, PNO1, RBMS1, ATP5MF, RPL6, COPS5, RPS15A, CWC22, SMC4, GOLGB1, RARS1, MAPRE1, CHTOP, HSP90B1, UFL1, TWF2, PXK, RAD21, FKBP15, RHEB, SEC16A, ARF3, RPS11, KRT9, HMGB1, SYNCRIP, HNRNPH2, DEK, DDX49, RPL12, FLG2, MCM3, NOL9, SRPRA, SLC25A1, CSPG4, ASPH, TRIO, ARGLU1, PARP1, CLINT1, NUP133, KIDINS220, RPS29, SAMM50, DDX3X, EXOSC2, NACA, NCBP1, NIFK, CD55, CDH2, SRRM1, NFASC, ANKHD1, EXOSC10, SMC3, EXOC1, RPL37, LOXL2, CSNK2A2, MICAL2, GRAMD1A, PDIA6, SRSF7, RPS18, ARL8B, SEC31A, MYH10, PXDN, F3, PCDHB16, RPL37A, TJP2, TOMM34, NOLC1, SLC16A7, DDX23, S100A13, MCM3AP, FKBP10, IQGAP3, CTTNBP2NL, VASP, MYO18A, PPFIBP1, ALCAM, LIMA1, CAP1, SNX1, NAA15, HGS, SRGAP1, CD59, BZW1, SMC6, RPS3, RING1, IGFBP4, APOC3, PRMT5, EIF4G1, GNL2, SNRPF, SNRPA1, PLIN3, SUMO2, RPF2, CALM1, MYO1C, WDR12, DCD, NAP1L1, PIP4K2A, ARHGAP10, LARS1, LARP4, PSMD12, AP3S1, KRT78, FERMT2, PARVA, GLUD1, CTTN, AHCTF1, GAPDH, COL1A2, KIRREL1, ABCD3, CAPZB, GEMIN5, FARP1, EXOC2, LTBP2, PPIB, KPNB1, RAI14, ZYX, NCOA5, HNRNPA1, MOGS, MED8, TIMP3, TNC, CD248, UGP2, SRSF2, HARS1, KNOP1, CAPRIN1, SF3A3, DRG1, TNFRSF11B, RACGAP1, XPO1, TXN, VPS28, FMNL3, BRCC3, ERLIN1, H2AZ1, RPL22, COL6A1, PDLIM7, MAP2K2, MICU1, SYNE3, AKAP12, SRI, ADAR, PSMC2, KRI1, SF3B6, CD44, MORC2, GNL3, NOL6, EDC4, CBX3, PRPF8, HNRNPF, SRBD1, TRA2A, KCTD12, UTP15, ARHGEF2, COLEC12, TUBA3C, DNAJA2, EXOSC9, ELN, SLC25A10, NIP7, MYH14, LYAR, KRT6A, FAT1, NOL11, RPL18, CDH6, LEMD2, CAD, MAP1S, PRKRA, LPXN, CAMK2B, JAG1, SNRPD1, ZBTB11, RPS17, DAPK3, CAND1, OXTR, DBNL, NUMB, GCN1, MED15, GSTO1, CD46, PSMD7, COL12A1, MTHFD1, PIP5K1A, SIN3A, FLNA, PLCB4, ZNF326, HSPA14, POLR2L, CTNND1, SERPINC1, CAVIN3, PPP6C, CSN3, TMEM201, AKAP13, PTBP1, DDX1, POLR1F, SEC63, YWHAQ, WARS1, S100A16, MYH9, EXOSC7, TRIM3, KRT72, TUBA1C, TAGLN2, MYOF, RFC5, FILIP1L, HLA-C, DPYSL2, ADSS2, ACO1, DDX39A, ANAPC4, KRT4, PABPC1, VCP, DDX18, NEXN, DOCK10, HSP90AB1, DR1, NUP188, RPLP1, DPP4, TAOK3, CC2D1B, RPL36A, TGFB1I1, DDX54, HEATR1, ABCE1, STK24, MKI67, ANXA7, NOM1, GNB1, AIP, METAP2, XPC, SDAD1, TOR4A, SHMT2, TUBB4B, EMILIN1, MGLL, CHAMP1, SLC25A3, PRPF31, GNAI2, SH3PXD2B, RPL28, IDH1, ST13, DPY30, DDX17, RANBP1, CDH11, HCFC1, HTRA1, VARS1, S100A7, ATP5F1A, LIG3, HDAC2, TUBB3, RBBP7, SH3GL1, XRCC5, DHX37, GPNMB, ARHGEF40, NUP205, DST, PPIL4, FBLN2, DSG1, NOL10, GDI2, NUP54, CHCHD3, CHERP, TFRC, NONO, TMA16, LRRFIP1, P4HB, DNAJB6, ZNF638, SEC13, DHX15, TP53BP1, H3-7, SQOR, COL6A3, KLC1, ACTN4, KANK2, ELOC, PGRMC2, MYO5A, STOM, CMAS, HDAC1, CUL3, CCN1, EIF3L, EIF4G2, EIF2B2, VTN, HPCAL1, PCDHGB2, NOL8, SERPINH1, RASA3, FYTTD1, TUFM, THRAP3, DPYSL3, RAB14, LMNA, SCAF1, DARS1, RPL3, DDX56, PSIP1, FAM114A1, KIF2C, PSMD3, ELMO1, RPS24, RAB11FIP5, ARHGAP1, RSBN1L, SLC39A7, SMARCA1, NAPA, CNOT9, OLA1, SF3B4, POLR2B, ASCC2, UBTF, CRYBG1, RFC4, ERH, RPL31, CCDC124, RPS14, ERCC3, NGDN, SF3B2, WDR46, PFN1, ZMYM4, ABCF1, ERBIN, SSRP1, DDX46, ZNF148, FYCO1, CLIP3, MAPK1, PRPF6, RPS27L, NOP10, PHGDH, CAPZA2, MRC2, NUP35, LSM14B, PRDX1, DNAJC2, RPL36AL, GPS1, RMP64, SENP3, HBA2, TMOD3, MCCC1, CDC37, AIMP2, PCNT, RPLP2, SMARCC1, RPL36, GRN, HRNR, SYNPO, SAFB2, KARS1, PRDX5, HNRNPM, NEK7, SRSF3, BAZ1B, PDGFRB, MAP1A, KHDRBS3, PKM, TMEM214, MARS1, ACTR1A, CEBPB, RPL27A, HSP90AA1, PFN2, COPA, SMARCE1, LTBP1, LIMS1, PAWR, UBA1, YWHAZ, RAB32, C11orf98, FBN2, PWP2, MARK3, THBS2, MYO1D, RFC3, EEF1B2, RAB5C, CDC42BPA, WIZ, RBM8A, FKBP1A, CNP, KIF5B, ARCN1, ITGA1, TCF25, LRRC47, TPM3, PRPF38B, ADGRL2, PPP3CB, TLN1, PAXX, ELOA, FASN, PC, PPIA, OSBP, TCAF1, EXOSC6, EXOC4, SND1, DENR, MICU2, KPRP, BLVRA, EEFSEC, PUM3, CLIC1, LRRC8A, RPS23, ARHGDIA, DENND3, THBS1, CTNNB1, SRSF1, NAT10, NHP2, ALDOA, KPNA6, EPRS1, MYADM, SPAG9, NT5E, LUC7L2, GANAB, PDCD1LG2, ATXN2, RPS25, WDR74, GSTM3, LLGL1, PGAM5, EEF1E1, YWHAH, NOC3L, H1-3, IMP3, GAR1, S100A9, SNRNP200, ITGB5, ARPC3, ESYT2, CHAF1A, CFL1, CNOT1, ILK, CPNE1, EIF1, CCT2, MSN, SMC1A, RPS15, PDLIM5, CCDC137, KRT16, ITGA5, H1-5, GIPC1, SRRM2, HNRNPC, THYN1, PCDHGA10, EIF2B1, IQGAP1, GCLM, PHLDB2, UTP6, CKAP4, ARL6IP6, RPLP0, CSRP1, SRP54, TAF1, UBR4, BAG2, SNX2, SLC25A11, CD81, TERT, ATP5F1B, TRIP6, RANGAP1, SUGP2, GSPT2, ATP6V1C1, TOE1, TPM4, PTGES3, HSPG2, MPRIP, VDAC2, POLR2E, ZC3H11A, RPSA, RPS2, PCBP3, EPHA2, POGZ, SNW1, GEMIN4, PTPN23, EIF3G, CSN1S1, CDK6, KRT1, YBX1, TNXB, RPS12, EMG1, NRP1, EP400, LPP, RPS4Y1, GRAMD2B, S100A11, DCAF13, SEC61B, POSTN, DDX6, SCARF2, MRPS12, KHSRP, TMEM43, SNX9, CALU, CAPN1, RPL24, AP2M1, NRM, USP14, SAP18, DHX30, PTPN11, ZNF207, JAK1, RRS1, MYO1B, LSM14A, CPNE3, MPHOSPH10, DOCK7, PLEC, H1-10, HNRNPA3, PDCD6IP, RRP12, CPSF6, PCBP1, RPL21, ANXA1, PAPSS2, PPIP5K2, TXLNA, MYL9, SNX3, TARS1, ZNF598, MCTS1, PXN, VIM, MAGOHB, HSPA5, CTNNA2, POLR1A, CRABP2, STAU2, UBE2I, NUP88, H4C1, EIF3D, ITPR3, CEMIP, KIF2A, NQO1, USO1, RPS7, NOC2L, RAC1, SNU13, EHD2, STAG1, PLS3, RBM15, PRKDC, SRP9, ACIN1, PGK1, RRP15, RAB7A, MACROH2A1, RPS16, LGALS3, CANX, SMARCA4, DNAJA1, COPB2, CEBPZ, GJA1, SQSTM1, SMARCA2, EFTUD2, RIGI, CCAR1, DDX5, SPOUT1, CALD1, TBL2, PPP2CA, SON, CSNK1A1, CLMP, DLG5, SPTBN1, CDC42BPB, RASAL2, COPZ1, CLTC, CALML5, ANAPC7, PPIG, OTUB1, EIF4A1, PSMD6, SCAF11, RAE1, POLR1B, AP3D1, IMPDH2, HS2ST1, DHX29, FHL2, ARL6IP4, CUL4B, SNRNP40, FUS, PSMC3, CORO1B, ARID1A, FHIP2A, COBLL1, SART1, NUFIP2, SYNE1, DNMT1, PRKAR2A, SERPINB2, DDX50, MAK16, DSTN, NME2, AP2A2, SRPRB, SMARCD2, TFB1M, EIF3K, RAN, ACTA2, KRT6B, PHF6, IPO7, EIF3I, TTC17, PALM2AKAP2, CLIP2, XAB2, ADNP, GEMIN6, CAPN2, SAP130, FBLN1, CAVIN1, FUBP1, NUP98, TOP1, CD109, PRPS1, SRSF4, ITGB1, POLR2A, NFIC, PPP2R5C, HBD, S100A6, CDC27, AKAP9, ITPRID2, KPNA4, ACLY, WDR1, DNM2, RIOX2, STRAP, GTF2H1, PPAN, RPL10A, EIF2B3, MYBBP1A, EIF4H, RPL23A, TMEM119, ABLIM3, ANKRD17, PLXNB2, SRP72, ITGAV, RPL7, RNH1, EXOC3, PRDX2, GNB2, CEP170, DPF2, LMNB1, CKAP5, COL6A2, PSMD13, CALCOCO1, ZFC3H1, SLTM, ZMYND8, PPFIA1, PBRM1, MID1, TCOF1, DKK1, CMPK1, UBE2K, HK1, RANBP2, IMMT, ETF1, GSPT1, RUVBL1, GOLGA2, RCC1, FLII, PCDHGC3, CTPS1, TCP1, RPF1, GART, DNTTIP2, NSMCE2, MRPS15, ANXA11, THOC3, SRPK2, ABI3BP, PHIP, CSNK2B, RHOA, PAICS, TASOR2, WASHC4, CHMP2A, SVIL, GTF2H3, RPS27, FAT2, GTF3C1, EGFR, FTSJ3, U2AF1, RBM28, KRT14, NUP58, EIF5A, NUP85, ARPC1B, DAB2, PCCA, POTEJ, PGD, RALY, ANXA5, TGFBI, CAST, ZC3H14, CHMP4B, ACTBL2, AHNAK, CPSF2, FAU, POLR1C, IPO5, POLDIP3, ACTL6A, EEF1G, EEA1, CDH13, PCCB, JUND, ENPP1, SEC62, TUBB2A, PSMC6, SEPTIN9, SRP14, PRRC2C, AATF, AP1G1, HNRNPD, UTRN, TMPO, TRAM1, PRKAR1A, ACTN1, PARD3B, ASCC1, PAIP1
Column: mmc1.xlsx-Experiment_1_HGF_Vim_Ab_int-PreyGene

Paper: PMC12447900 (part 1 of 4)
